Paper: PMC8174173
Gene lists read by software from the paper's tables and supplementary files (Rummagene). Names were converted to human gene symbols, whatever the organism studied; row order is not kept.

Column: JAH3-10-e019644.nxml--Gene
Caption: Anticoagulant drugs targeting a coagulation factor have been approved or are under investigation (Table **1**)  Coagulation Factors Included in This Mendelian Randomization Study and Information on Genetic Instrument SelectionFGAFGBFGGF2F5F7F10F11F12…
Genes (9): F10 F11 F12 F2 F5 F7 FGA FGB FGG
